Source: Rummagene, which extracts columns of genes from supplementary tables. Genes are given as human symbols even where the study used another organism, and not in the table's order.

Genes (1574): HPS3, KRTAP6-3, H4C15, MYBPH, CCDC148, ZNF563, ABCA5, DLL4, CYP26B1, MRPL16, ETS1, SUN2, TRUB1, ZPR1, CCM2, FLNC, CARF, NEUROD2, SUPT20H, DCTN2, HLA-G, CXCL2, TSPAN33, SIRT5, A2M, DPYSL5, CORO1A, OR9G9, CRP, UBE2J2, DUSP12, TM6SF2, FGFR1OP2, DAB2IP, NAGLU, RPL41, TREML4, DCTN4, LRRC58, GRAMD2A, TMX3, SELENOI, PALM2AKAP2, UBR2, GABRB1, UBE2S, EZH1, RABGGTA, ZNF705B, QSER1, BLK, MTPN, PTGER3, CXADR, WDR93, PIEZO1, CCDC174, OR2K2, ANGPTL1, COL2A1, ATP5PF, EXOSC6, ARHGEF5, SLC35A1, GRIPAP1, ASXL3, DQX1, PCDHGB1, SIRT2, TMEM209, ZFR, SNX6, STX1B, AKIRIN2, HTR2C, CD4, MAN1A1, WNK3, ERGIC2, CD81, PHF14, NUCB1, RAB27A, SCIMP, ARFGAP1, ORMDL2, BOD1, HAS2, ENOPH1, ADAMTS13, PLAC1, ZNF564, SLC12A3, PRKCZ, HSPE1-MOB4, ENTREP3, AAGAB, AKNAD1, TIAM2, ROCK2, PCDHGA3, LHCGR, AGTR1, CLEC14A, TMEM89, RPL18A, TP53, SERGEF, CYP21A2, TRIP10, TRMT61A, ITIH2, PNOC, OR52N5, FAM228A, SLC10A4, SLC15A4, FGA, OSR2, ACSL5, IKBIP, FCAR, CALB1, VTI1A, DHX38, CGA, OR51M1, TM2D3, KPLCE, PPARGC1B, SHKBP1, FGF9, PROKR1, POLE, C3AR1, HAUS2, TRPM8, KDM1B, MACF1, ZG16B, RNF183, DERL1, COMMD8, AFG1L, CISH, OR2T2, SIGLEC8, B3GALNT2, TBC1D28, L1TD1, PSMD10, CCM2L, NHLRC3, CMKLR2, PHIP, DLD, CSTA, ACSM3, P4HTM, PRAMEF8, TJAP1, TFAP4, PKIA, RLN2, NT5C2, C2orf72, TRPC5, DPY19L1, SERPINA6, SSX7, REXO2, ABITRAM, MECOM, POM121, SVOP, NCKAP5, ASF1B, AKAP19, OR4K17, CCDC51, LRRC46, SMAD9, KLHDC7A, WDR49, VPS8, EPHA8, CALHM1, ABL2, TXLNA, VN1R2, IGF2, OR7D2, CNNM1, CETN3, ACTRT3, PRIM2, CS, PRR7, HMGN4, ALG5, DNAH6, ZBTB34, RDH13, TNFRSF9, THAP1, TFDP2, GRIN2B, ACTG2, SELENOW, IFNL1, VMA22, TMEM74, OXGR1, CLPSL2, MBP, ARL4C, NET1, KLF8, IFNLR1, ACVR1, FBXL19, DEFA1, KLHDC7B, B3GAT1, ATP6V0D1, VIPAS39, ZNF732, CA13, CCL15, PITPNM1, SLC12A2, FLRT3, PCNP, ERN1, TFPI, DEFB1, KCNE5, P2RY4, P2RX2, MBD3L1, NACC1, KISS1, GABRA4, MLXIP, TRPT1, SMLR1, OR51T1, ANKRD37, LRRC47, TRPM5, GAREM2, HSPA12A, PABPC1, IFT172, XKR8, ZFP36, SLC25A27, TXNRD3, DIP2C, C19orf67, OSBPL10, BRD2, HSD17B3, SOWAHC, KRT80, DTX3L, FBXO31, FUT7, MAD2L1BP, TSKS, BRWD3, CYP2S1, ALPK1, FGF7, PALMD, CFAP119, TNNT3, ANK3, SLC25A43, CYFIP1, PRKCE, VRK3, SFT2D2, DEFA5, FOXK1, CTH, NEUROG2, NDRG3, SLC30A4, SGK2, TECRL, FURIN, ZNF93, TEX19, ALG3, SPHK1, BTBD8, SIVA1, PNPLA8, JAM2, SLC13A3, CES4A, CYP2D6, FRAS1, PLPP4, ATF1, ZNF334, GABBR1, OR5H6, NCOA5, UPK1A, IQCC, USP4, CDC27, EPYC, ZNRF1, CHPF, BRMS1, SLC35A2, TNFRSF17, COBLL1, GSR, PRY2, PPP1R12C, ARMC2, LAMB4, PSMG2, NOL4L, FAM76A, COL27A1, THOP1, VPS11, SLC1A7, ZNF709, PSMD5, ADCY1, ASPHD1, ARHGEF9, ASAP2, BICDL1, IL3, ZSCAN4, IGSF5, OR5I1, URI1, CHRM3, S100Z, CMAS, HS3ST6, H4C8, IL13, ZSWIM7, UPK3BL1, TAF12, MEDAG, BCL2A1, DHDH, CYYR1, CEP350, AR, SHISA2, CIMAP1B, SURF4, CMBL, SPON1, TBC1D10C, TMEM86B, SELENOK, CHFR, SLC25A41, PWP1, IQCK, ALG12, RASEF, MBOAT4, DEFB119, SPON2, PLEK, SKIDA1, TMEM100, H2AC17, PLEKHB1, GIGYF1, CEP20, FER, CCDC92, BRAF, FANCF, IL17RA, PRDM11, RCCD1, ST8SIA3, RAPGEF5, MAP4K1, MMP12, ZCCHC24, PRR5L, BBOF1, DEFB4B, NUDT16, PABIR2, CSGALNACT2, ZNF177, RUSC1, CRTC2, MYL7, RAB5A, PHGDH, TNFSF10, ADAM21, C8orf33, MIS12, FHIT, ZNF366, RBBP4, TMEM71, YIPF2, TNFSF13, PLEKHM3, GCNA, OR52H1, MT1M, PPWD1, FOLR1, RIPOR3, RNFT2, SMAD2, OR2Y1, COX5A, RIPPLY3, CHSY1, CPA6, ADGRL4, COMMD3-BMI1, BAHD1, SPEF2, FRS2, ABCD2, LYPLA2, KIF23, MYBPHL, DNAI1, TBCA, CD8B, EFCAB7, SMIM29, ADAM28, TRPM6, ATP6V0C, SERINC1, MSLN, NCOA1, CETP, SOCS1, CTSK, KPTN, SMIM43, TOM1, EFNA4, TRIM77, CD163, RNF220, CADM2, ZC2HC1B, MAOB, KRTAP25-1, DLX5, UBXN7, GTPBP3, DCAF8, SLC4A1AP, SIGLEC14, LMNB1, CYB5R2, MYT1L, PRICKLE3, EFEMP1, PHYKPL, TLR10, IL1R2, NUDCD2, PEX10, CDC37L1, NDUFS8, POC1A, ARAP1, CFTR, ATF6B, MME, TMEM203, CDHR2, TRNP1, MICB, NT5DC3, OR8H3, C2CD4C, CRYZL1, SHROOM2, RBM12B, TMF1, SIRPB2, FCHSD2, TOP3A, SDHC, HNRNPA1, EEIG1, KIAA0753, POLDIP2, PYY, COMMD7, ALDH2, SLC12A4, CIROZ, OBI1, AMPD1, CALU, PARD6B, PTTG2, PUSL1, ARMCX2, TAAR1, H4C1, CDADC1, TLL2, OR9K2, FASTKD3, GPX5, RABL6, HERC6, AP3D1, IER2, PCBP3, E2F4, AKAP5, ZNF524, CARD11, JAZF1, A4GALT, ZNF700, H4C14, VTN, PAQR3, DCLK3, LAMB1, GIN1, POLR1E, LAIR2, KRTAP5-2, OTULINL, BNIP1, STIMATE-MUSTN1, FOXO4, MISP, TSPAN7, MAGEF1, PSG11, PPARD, ACBD3, PRAM1, NFKBIB, PEAK1, HLA-DOB, ETV6, OAF, IQSEC2, ANXA6, ATP6V0B, RNASE1, VPS26B, RTL10, SPATA31A3, NAGPA, RAB4A, OR1L4, PCLAF, TIAM1, LRG1, NIF3L1, COLEC11, MIS18BP1, RUFY2, SPIDR, BUD23, BPNT2, ZNF385A, OR9G1, AACS, BMX, C1orf21, HSPA1B, CEP78, KCNH4, PSG8, TICRR, DTD1, PIK3R6, UNCX, VMA12, CPED1, HDDC3, RPAP3, PITPNM2, OR1S1, AARS1, KRT1, CCL5, APLN, SLC49A4, CCN2, MINK1, LZTS1, PTER, TNFRSF18, DCHS1, ASXL1, LDAF1, TIGAR, ZNF14, RNF144A, APOBR, KCNK5, PARP1, LRRC55, TNKS2, C2orf76, FAM167A, KCNA10, ADH6, KDM5D, ZMAT5, AJAP1, TMEM254, OR2J3, STX5, EMP2, PRICKLE4, PIK3R2, LHX1, IGFL2, A2ML1, ACAA1, BBS10, SLC35G5, GAB4, GDPD5, OR6C1, UBE2U, MOBP, NEK10, GALNT17, TNFRSF4, PPP1R26, PRR9, PCP4, KBTBD7, KLF12, TMPRSS9, OR1Q1, CTAG1B, HNF1A, CLDN24, OR4N2, ZNF875, OR52B6, YPEL2, ANKHD1-EIF4EBP3, PELI3, PPP1R14B, IL12B, GP9, HES4, TRIM64C, WIPI1, ACSM2B, GPD2, IRX3, PYM1, EDF1, SUCLA2, USB1, PPDPF, HRC, NCMAP, HSDL2, MAGEA1, SSTR1, RPS12, BCAN, FAM24B, ZNF23, CXXC5, MOB1A, GSC, TPD52L3, ARID4A, PMCH, SLC10A7, ACRV1, GEMIN7, SPAG11A, KDR, EMC6, KPNA7, TRIM43, SH3GLB1, VPS35, TK2, PAK1, LRRC70, CALM2, C4orf17, TMED9, RAB11FIP5, RFFL, TMEM53, KCND3, SDR39U1, LRIG3, DEFA3, OR10G7, ZNF490, KCNJ14, JAGN1, VPS45, COG1, ALDH18A1, LPAR5, MAS1, SEPTIN12, LMNTD1, CFAP251, TEAD3, ORMDL3, GSG1, MAPK1IP1L, SHC3, CEL, SKIC2, ANGEL2, ZNF286A, PLBD2, LCE3D, FNDC3B, SLC30A10, ACSM4, ANKRD53, NSUN3, RXFP3, TTC34, WBP1L, ZNF157, TJP1, CPS1, RBM19, LSM6, ATP6AP2, AK1, RNF39, SLC44A1, ZFAND2B, FADS3, SCN3B, GJC2, CFAP141, GTSF1, HEXIM2, NOVA1, COL4A2, PTPRR, F2RL3, OR13D1, MYBL1, DIS3L, RAMAC, CNIH3, NEURL1, PIGN, PNMA1, DDX27, USH1G, CAMSAP3, CERS5, SLC4A4, CRYGN, THBD, TMEM18, NCBP3, SNCAIP, TOX, PGM3, PCDHB3, TIMM10B, AP1AR, CCL3L3, OR51A7, VSIG2, ANKRD36, F2R, KANK1, CCL3L1, PSMB9, GCLC, FGF8, MBLAC2, DDI2, CCDC150, IHO1, CLU, PRX, BLOC1S6, DCDC1, DPM2, PPIP5K2, MRPS5, LOX, STIMATE, TSPAN17, YIPF6, HDAC9, RB1, NPDC1, GTF2E2, PLBD1, CCL8, ARHGEF2, ADGRD1, RGS13, BRINP3, SUCNR1, FMNL3, KLK4, UBALD2, SEPTIN10, FBRSL1, CA3, OR8B2, MSL2, GCKR, EMX1, KLHL8, JAG1, IFIT1, GALNT1, CDHR3, UTP14C, TNS4, GPR87, RGPD3, SLC25A18, POFUT3, TMEM236, LIPA, CXCL5, LYPD6B, PAGE4, ST6GALNAC3, GPBP1, QDPR, VMA21, WDPCP, NR4A1, ATG101, LRRC8A, KHSRP, CRELD1, USP32, ATF3, ZHX2, NXPE4, HMOX2, PURG, USP2, SLC9B2, CCDC90B, ELP4, CHD3, BLZF1, GPRASP2, BRDT, PARP10, TMEM160, CIDEA, AUNIP, LCE1C, PTPN22, RPS2, DAPP1, TRIM43B, C1orf115, TESMIN, RGPD1, NXNL1, APOB, ZNF445, RBM44, TXNDC9, MORF4L2, SEMA3A, TMEM235, TDRD3, CCIN, KYNU, CYB561A3, GTF2A1L, GRHPR, GRK3, ACADSB, ANKRD29, OSBPL2, MRTFB, BNC2, BEX3, GNAS, NUDT5, LMBR1, SPATA31C2, RSPH6A, ATP6V1B2, RNF125, TBC1D1, SPATA18, DONSON, CFAP46, TBC1D20, NXT2, GGCX, H4C7, CRADD, TUBB1, RGL3, TEFM, ERVFRD-1, GLRA3, MORC2, CALCOCO1, PLCH1, CTAG1A, TRPM7, CSNK1G2, PADI3, HOMER2, ULBP3, TRIM35, HARS2, MSH5, GREM2, LEMD1, MYNN, RCAN2, TUBAL3, THEM4, VN1R4, AGTRAP, PBRM1, DEFB128, XAGE2, RHPN2, PLPBP, TMTC3, DPYSL4, HOXC5, BCL6, STMND1, CDKL2, CTTNBP2, DUSP10, PRPF6, SEZ6, IZUMO1, TTC4, CLPB, HAVCR2, ATP9A, PRKN, CFAP95, IL38, SMIM7, CD226, TP53BP1, PANX3, ROS1, PLIN4, PRKG1, PURB, MKLN1, GAD1, STAT3, RESF1, ST14, ACBD5, VCX, TPSG1, TSPAN16, VCAM1, THUMPD1, TMTC4, FXR1, IPO5, IL36RN, TANGO6, ZNF667, SCRT1, PLAC8L1, MACROD2, LRP2, AEBP2, RFX2, CHRNE, FBXO8, DISC1, HADH, SNX21, STRA6, FSTL1, APIP, C2orf69, LILRB3, OR2T8, ZKSCAN3, FLRT2, MPPED1, CLN8, CRAMP1, DYNAP, SLC22A11, C1orf94, MYADM, WDR86, HAPSTR1, RRP8, MOB4, OTUB1, PKN3, CLK4, DNAJC16, OR2T1, SLC50A1, TCAF2, POC1B-GALNT4, CCDC47, TRPS1, SMURF1, CPA1, FFAR3, ZNF454, ZGLP1, MCF2L, DCST1, TRPV3, JDP2, POLD4, EMC3, FFAR4, ZRANB3, TIMP3, SHMT2, CCT6B, ACKR3, HP1BP3, ZNF625, SRA1, OR2A1, UNC50, COMMD3, ALG9, NPHP4, ME1, CFAP65, ITGB3, ADAM30, KIAA1328, CDC42EP3, GRID2IP, FMC1-LUC7L2, LRRN4, ERBB3, IL1R1, GRINA, NUMBL, USE1, H4C4, CORO2B, TRIM23, FOXJ1, PBXIP1, IGSF21, PHC2, LY86, CNOT6, NDFIP1, GPR6, DGKH, PIGV, C19orf38, ZMYM3, TMEM161B, PARM1, CASQ2, LUC7L, FBXW10, LRRC8B, OR5AP2, EVI2B, CYB5B, TENT4A, ARHGEF10L, MBD3L2, TAS2R9, ADGRE1, PLCE1, TMEM245, SLC7A8, ATP6V1H, GPR62, ALK, GABPB2, GYG1, PHLDA2, PAGE1, MEP1B, S1PR5, SYTL2, MEF2D, SOCS3, MICOS13, LYZ, ACER1, HACD4, SLC41A1, DENND2D, SMARCB1, HNRNPDL, COMMD6, DPEP1, ABCD3, OR2B6, GRM8, KLF15, SEMA6D, SEC24C, MSANTD3-TMEFF1, SPINK9, GMPR2, KNCN, PRKCB, NPAP1, FOXI2, NFE2L3, BLCAP, SMIM12, PRKACA, NKAIN1, LYG1, NUDT22, KRABD2, ABCC5, MMGT1, ENTHD1, ADGRF5, SLC9A5, PCDHB4, RNF152, UNC13D, OR4P4, CATSPER1, ZNF16, ZPBP2, SEMA3G, IFT43, LAT2, TNRC6B, TMEM106A, OR3A1, FAM170B, CFAP410, KRTAP6-1, HAMP, RIN3, CCN5, SF3B4, NFE2L2, MGAT5, PTPRN, LAMA4, MYL11, VGF, HINT2, PPDPFL, CGREF1, CD5L, CELA2A, CPO, SLC4A10, TTC7B, ASB1, CPNE8, TRMT61B, SPTA1, C1orf162, FNDC4, PTPRB, CRHR1, UNC5A, MT4, ATP6AP1, ZSCAN1, CHMP7, RAB7A, AFG2B, CFHR3, RNF24, CCKBR, CCSAP, RPL22, WARS1, LGALS8, MMP13, RSRC1, NKAIN3, ATP6V0A1, RAG2, ZNF91, EDEM3, VPS54, ZNF225, ZNF680, ROGDI, KRTAP10-5, HSF5, ZNRF3, FAM131C, ENPP2, DNTT, CREBZF, TRIM3, MAPK14, SAMD10, S100A2, SLC16A3, KRT37, IL7R, GZMB, OR5P3, DOK5, GPR37, STPG4, LCE2A, FAM219B, FOXB1, GALNT4, SLC4A8, HDGFL3, ZBTB7C, MICALL1, KHDC1, SIAH1, COL5A1, MYO1E, BTRC, STOML3, HIVEP2, INTU, BTN3A3, OR2AP1, ERP29, HSFX1, PPP1R12B, TMEM176A, CAV1, OR10A4, TRIP12, SPATC1L, TAS2R20, SFRP4, NIPAL2, IL16, SNCB, NAB2, FAM216A, ZNF664, PTGIR, OCIAD2, POU4F3, MIPEP, EHHADH, DOCK3, SPANXB1, ADPRS, CCNI2, MIEF2, NRN1, RAD21L1, HYAL2, ORC4, CTXN2, RNF133, MKNK2, DOCK1, ARHGAP44, BICC1, GRIA3, RAB1B, IFI27L1, SH2D3A, DBNDD1, DENND5B, ZNF510, IQUB, FHL3, PLXNA4, PACSIN1, MVP, TOR1A, SMPDL3A, CBX6, CASP8, RNF148, PKD1L3, LPAR6, IRX4, NPR1, RPS29, BMP15, CD40LG, TSPAN15, GPAM, SLC33A1, PCDH12, HSD11B1L, FOXF1, RUNX1T1, C10orf95, MLST8, RAB26, ASIC3, BARX2, P3H4, CIBAR2, TFF3, OGDHL, KRTAP22-1, EGR3, SNW1, GNL2, CLEC5A, BTNL8, STXBP4, SLC7A2, DYNLT4, MMP3, NXF3, LRRC8C, TTBK2, FBXO40, KCNH7, NOD2, RNF223, GP1BB, CD109, RYBP, DEFA1B, SYTL3, TCEAL5, WDR7, S100A8, SGK1, ANKK1, WHAMM, SPAG17, RPUSD1, STX1A, VWA5A, DEFB134, CFHR5, POLM, STAU1, ZNF155, ZNF529, JUN, OR6C74, ST8SIA2, UBE2E1, GNE, ADGRG1, OR2G3, DGKD, APOA4, MRPL46, TNRC18, GART, CD200R1, YIF1A, ZP2, IFNL4, ACAP2, ACTR6, RBMS1, MYO7A, IQCF6, C6orf15, GPR4, NKAPL, KYAT1, MSX1, TPCN1, POPDC2, GUCA2B, CHAF1B, PRAC1, MAPK10, PTAR1, NDUFB6, FLYWCH2, TMEM196, CLEC2D, DVL1, YTHDF2, ZNF263, TAS2R60, CSRP2, ZNF287, SERPINB1, ADRA1B, MAP1LC3A, TSSK1B, KLF2, CATSPERQ, SIRPD, CD14, CD55, DHRS4, B3GNT4, CAMK1D, RARRES2, FGL2, MAGEA6, PDE11A, ACTL7A, C20orf202, PRY, KLHL29, TRAM1, CBY2, PYDC1, MTDH, MED24, DNAAF3, CD48, IRGQ, MAPK1, STXBP3, PUS7, PROM1, C19orf53, OTUD1, KCNF1, GADD45A, PRRG2, UTF1, OR10J1, HSPA1L, ZCCHC9, OR2W1, LMNB2, ZNF419, GOLT1A, SIN3A, ZNF558, FAM220A, TTC39B, CCDC169, SERPINE2, CNPY3, MTHFD2, OTULIN, EFNB1, CGGBP1, TRIP11, PERP, ICAM3, GDF11, SI, SLFN12, FAM131B, NLRP6, SLFNL1, CLCN5, OR52B2, OLIG3, BMERB1, HDHD3, DNAAF9, PTCD2, FAM3B, RBM47, LRIT1, WDFY2, RAB11FIP2, KRTAP4-3, PDK4, SPNS2, CYP4V2, MBLAC1, MARCHF8, MFSD6L, FOLR2, HEATR4, B4GALT5, H2AC4, ZNF630, OBSCN, SAA2-SAA4, MTA2, RXFP1, PRXL2C, FUCA1, ESRP1, DNASE1L1, ADAMTSL1, FANCC, FAM228B, LAMP3, ARHGAP19, AKAP11, USP22, RNF10, OR6S1, OR14C36, MT1A, TIRAP, CILP, KLRG2, DPH3, FAM217A, IGSF23, TCN2, LYZL4, MRPL17, LBX2, IFRD2, WEE1, FOXD3, MCRIP1, LCE4A, LEPROTL1, ENPEP, JADE3, CNRIP1, CRTAP, FAM47C, RIT2, KRTAP1-4, DCLRE1B, RDH5, PLPPR2, OR10V1, VCX2, POU2AF1, PANK3, EGR4, CHGB, SAMHD1, ZNF789, GPRASP1, AHSA1, ZNF536, TMEM221, PTPRN2, SNX13, PAK6, LZIC, CRELD2, MPP4, HDAC1
Column: NIHMS961948-supplement-2.xlsx-Rd2_by_sgRNA-Gene
Caption: gene (sialic acid transporter) ranked highest and demonstrating representation by all 3 independent sgRNAs (**Table S1**)

Genes (1546): H2BC5, ZNF471, FAM43A, NOMO1, LRRC3C, MFSD6L, PPP1R3G, OLFML1, EP300, USPL1, SFRP4, MAML2, HOXC6, CASQ2, SNCB, GADD45A, SENP8, DDI2, TMEM38B, MYBPHL, GPR107, PGAP2, PURB, DCHS1, TNRC6B, NMB, COL24A1, CS, MBD3L1, SACK1A, ME1, TPM3, SLC35A2, DVL1, STPG4, OR14C36, FHL3, TMEM176A, KDM5D, BCL9L, F7, SLC2A12, RGPD1, RGS9, UNC50, FURIN, ALG9, DEFB119, TUBGCP6, RAPGEF5, PPWD1, CMTM4, ZNF140, TTC34, KCNS2, UNC13D, COMMD3, ZNRF1, TMTC3, SPON1, RSPH3, SDF2L1, LMNA, RAPGEF3, PCID2, FEZF2, RNMT, ACADSB, OR4M2, SCO2, SRA1, CFAP65, PPIC, E2F4, SAP30, GALNT7, SLC15A4, OR52B2, YY1, HARS2, LAMP3, KRT80, DNAAF3, ERO1A, LIX1L, PTPRB, MRPL16, IQCB1, FCHSD2, MAPK10, FASTKD2, EMX1, KLHDC7A, CDC27, SSX7, PCP4, MAP4K1, INO80B, C12orf56, NCOA6, TMEM161B, MIPEP, ADAMTS2, SORD, RBM47, GRIP1, FAM161A, PTAFR, CNIH3, VSTM1, CYP2S1, AMPD3, SYT4, SOD3, TUBA1C, AHCYL2, OLIG3, RCAN2, EDF1, C19orf44, CYFIP1, TFAP4, BRCA1, SMIM14, POLDIP2, SMIM18, KRT37, KRTAP22-1, OR3A2, LAIR2, IGSF5, C6orf58, SERINC1, CPA6, H3C15, PSMD5, GID4, MFN1, TUB, CCDC92, SGK2, RPUSD1, FAABTP, ATP7B, ONECUT1, ZNF530, CIROZ, PROZ, MAGEF1, PALM2AKAP2, KCNMB3, DGKA, RBSN, ANKRD28, PRAMEF20, THNSL1, ATP6V0B, PRXL2C, RBM44, SMIM7, NUPR2, VPS8, LGALS8, MT4, NT5DC3, BBS10, MSANTD4, PER2, RXFP1, HAUS8, KCNK13, CEL, TPSG1, THEMIS2, ACSM3, SUMF2, YIPF6, POLM, SHC3, NEUROG2, GMPR2, NUB1, HTR2C, OR9K2, CHAF1A, STAT3, TARP, SLC1A7, ZNF287, REXO4, AHNAK2, SH3BGRL3, B4GALT3, ZNF875, BHLHE41, RSRC2, KIR3DL1, HSPE1-MOB4, APOB, AACS, CDA, SACK1G, TNFRSF9, ST3GAL3, PITPNM2, CHPF2, ATP6V1H, RUFY2, WDR54, CSGALNACT2, MINK1, KCP, NXPH2, PRKN, ARHGAP17, MACROD2, TMEM106B, FAM167A, KIAA1328, FRK, PRKDC, ZSCAN1, ALK, CCDC157, BICC1, IQSEC2, EXOC3L4, CCS, KHDRBS1, ALG5, PARP11, CISH, ZNF467, BHLHE22, ASXL1, ERCC8, KRTAP1-4, SIVA1, DNAJB7, CACNA1C, PHIP, CRTAM, TPCN1, PATJ, CMAS, CCDC169, TRPM5, CWH43, USE1, FDX2, RUSF1, TIRAP, KRABD5, SLC12A5, TIGAR, C2orf72, MLXIP, BLZF1, MARK1, C1GALT1, ZNF510, SUPT20H, SEMA6B, PHAX, FIP1L1, SPATA31C2, TIMM9, USP7, PDXDC1, REG1A, CCDC89, TBC1D26, CAMSAP2, PPP1R7, LENG1, BNC2, OR2T1, KPRP, DEFA5, IL33R, PPP1R12C, GPATCH2L, RESF1, C8orf33, MIGA1, CFH, MACROH2A2, IL7R, FUT7, OGFR, VMA21, TRIM64C, TXNDC9, COX5A, PURG, TMEM158, CCL5, TRIM23, KLHL10, IRX3, ONECUT2, LAMB4, ITPRID2, STXBP4, CAMK1D, GALNT17, WDR93, SHKBP1, CADM2, ATF3, WWOX, DNAAF2, TOP1, SLX1B, IL12B, UBE2E1, CD200R1, H3C14, WDR7, OPALIN, BAG4, USH1G, SNRPD1, OR2D3, BEAN1, MAG, ZFP90, NT5C2, ANKRA2, GP1BB, CA5A, MRPL43, RPL22L1, RNF39, TRPA1, APTX, HSDL2, SLC2A11, TRMT61A, EFNA4, CBY3, CXCL5, RPL41, PRICKLE4, ZNF710, CD8B, TOR1A, KCNIP2, CUEDC2, PGAM2, PPIF, DDX53, TUBA3D, TMEM160, MYL9, TSGA13, PLPPR2, PSMB9, POC1A, OR2T3, OR4N2, TTC13, ABITRAM, C16orf78, PTCD2, PIK3R2, SIGLEC14, ORMDL2, PRP4K, FAM185A, ANKRD53, ABCD2, SOX2, RPS8, IFT43, LRMDA, TBC1D1, CKMT1A, TNNT3, BORA, LRRC37B, ATP8A1, KDR, MTCL3, TAGAP, ORAI1, PLXNA4, UVRAG, VN1R4, FUCA1, ZNF23, VAV3, COA8, CBX6, HSPA1L, CEP350, YME1L1, PAK6, ZNF536, CLPSL2, SEPTIN12, SHISA2, CYYR1, TULP2, PKIA, MMP1, NLRP9, FOXJ1, RPL28, SPHK1, MMP21, SLC35A1, DEUP1, DUSP10, GRB14, OR6V1, TP63, ARMC2, AFG1L, CAVIN3, ST8SIA2, NAGLU, TDRD3, MYO1E, DHCR24, IGHMBP2, HGFAC, PLEKHF1, CRHR1, TANK, S1PR5, ERP29, ZBTB41, PEAK1, TP53BP1, WDR20, OR2T2, PLBD2, SIGLEC8, C22orf42, FRAS1, DMTN, RABGGTA, CELF5, CHRD, TLR10, SCN3B, PTPRT, ITGB3, GOPC, DEFB127, MBP, POLE, LEMD1, CAV1, GFRAL, SIRT6, SKP1, ZNF334, OR2T8, CFAP46, KCNH3, VWA8, DCLRE1B, CTH, FBXO31, H4C4, IFT172, ADPRS, BNIP3L, LGI3, DEFB4B, PTPRQ, ZNF671, HS3ST6, PCDHB3, RAB27A, NAA35, SLC10A7, SAA2-SAA4, LCMT2, NUDT22, DPM2, C19orf67, RAET1G, PDZD9, ABCC9, STAC2, KCNB2, NKAPL, SIRT5, TRPM7, ATP11B, PRPSAP2, RGS13, EZH1, HADH, CALHM3, ZNF35, ADGRD1, ACSM6, NFE2L3, GLRA1, LYPLA2, OR8D2, SDCCAG8, COL4A2, PLPBP, DTX3L, ZNF641, CREB3L1, MAST3, POLR1E, TBC1D10C, UTP14A, NSUN3, SELENOK, RNF222, ZNF419, CXCL10, VPS11, GLRA3, RIT2, ATP6V0C, PWP1, GAREM2, TRIM49, CXCL11, VCX2, EMC2, GAB1, CCDC150, SNRNP70, IGLON5, EIF3J, ADAMTSL3, ARLN, CARF, UBALD2, PLAAT1, GTF2A1L, ENTPD4, MAPK8, COL15A1, TSPYL5, RXFP3, PHF23, HNRNPA2B1, UPK3BL1, DOK5, PRKG1, CCM2, H4C1, CYP21A2, CGB8, KLK10, ARL5B, PIWIL3, TMEM238, EMC7, EPRS1, SUCLA2, IL23R, NOMO3, A4GALT, CCDC73, RNF146, TMEM203, CXADR, COMMD7, OR51F2, ACSM2B, TMX1, TRIM55, FTCD, DIP2C, GRIN2B, ABO, SSH2, KRTAP5-9, ZNF571, FAM3C, SF3B2, ZNF415, ZC2HC1B, CLEC3B, PRG2, GSPT2, MEGF11, SH2D7, EXTL1, PLBD1, USB1, TBC1D30, STX1B, TLCD5, IKZF1, SMLR1, HRG, NKAIN1, DCBLD2, PLIN4, GOLGA8B, MAPK14, FAM219B, CFAP95, PPM1B, OR9I1, BNIP1, RPP38, LMNB1, OR2A5, ATG101, ABHD17A, GRM1, H6PD, IL3, CA3, MBLAC1, SLC7A2, ABCC5, SLC25A12, GLIPR1, NETO2, PLLP, CLDN12, STAU2, RDH12, OR4K13, GOLGB1, PSD, RAB5C, SFT2D2, SAV1, LRRC8C, MEDAG, PYY, HCK, GPR37, PHGDH, TENM4, POLD4, RPP21, GSR, EBF3, TSSK1B, GABRB1, USHBP1, DDX41, CDK12, GBP4, PAK4, JAK2, TAF1, MRPL46, GYG1, OR2B6, TMEM18, ATP6V1B2, TUBB8, TMEM254, FOXK1, FGFR1OP2, CMBL, PRDM11, MAPK1IP1L, TM2D3, IFNL1, DNAAF9, SLC49A4, FER, COL5A1, OR2J3, MPPED1, C19orf12, KCNH7, NDUFS8, OR10J1, DNAH2, HSBP1L1, DEFB128, SCN1B, LRRC8D, NIF3L1, BCL6, ACTR3C, LHX1, ACTG2, IER2, LEPROTL1, RAB26, SLC33A1, TMEM235, MICOS13, DPP6, PTER, LCE4A, TC2N, ATXN7, ZMIZ2, CFTR, MEP1B, MED24, PAQR6, CCDC85C, CERS4, CHKA, TPRN, IL12RB1, TMEM86B, DHTKD1, LTBP4, ZNF616, SVOP, HDAC1, HES6, TAS2R9, MND1, PRICKLE3, OR5H6, ZFP42, KLF2, DACT2, PLEKHA4, SAMD1, PSG2, MRPL20, SQOR, YPEL2, KCNH4, GCNA, TCF21, TEX19, COMMD3-BMI1, CRELD2, UQCR11, AP1AR, CYB5R2, SHMT2, USP17L10, C20orf202, BAX, IFITM10, PLEK, MAPK11, ANKRD36, EP400, TRIO, PAK1, NCBP3, TAF1A, OR2M5, TEAD1, TICRR, PDGFC, LRG1, CABP5, CLGN, HPRT1, GGH, STAU1, GATD1, TSKS, FOXF1, AMY1B, MGAM, RLBP1, SOCS3, ST8SIA6, FGFRL1, KLHDC7B, TTN, SEPTIN10, ZCRB1, ASPRV1, PRR5L, MACF1, RSPO4, SEPTIN6, IZUMO1, CHRNA4, NR2F6, PDXP, PRR9, GCM2, SH3BP2, ZNF280B, COMMD6, SHH, ATP6AP1, BAIAP2L1, GRIA3, GCK, CNN2, DCAF8, CYB561A3, ZNF502, ADGRG1, APIP, INSL3, GRM8, BACC1, RFX8, ROGDI, GPS2, CLCN2, EIF5AL1, COL27A1, FFAR4, GOLGA8O, ESRP1, TJAP1, ZP2, LZIC, CD226, BMERB1, KRTAP21-2, ABHD17C, TEKTIP1, GNA12, DPP7, HACD4, PHLDA2, MSL2, TMEM190, FOXI2, TGM2, TMPRSS6, KCNV1, BCL2A1, RPL24, AMBP, MATR3, KCNK5, RIPOR3, ARHGAP44, GTF2H2C_2, CLN8, MATCAP1, DHX38, RAB6A, KBTBD7, MYL12B, RAB7A, SFMBT1, DNAH6, SNX21, CHD8, TP53TG3D, RAG2, NPPB, CYTH1, FAM124A, ABL2, ORMDL3, RASA1, ATF4, OTP, CXCL2, SDR39U1, KANK1, KLHL8, ACTRT2, ZKSCAN3, DIS3L, ZDHHC3, ZNF879, KNCN, ITGA5, ITGA11, ELP6, GANAB, ALDH8A1, PSMG2, PARP10, GZMB, AJAP1, P2RY4, PACSIN1, RNF220, CPS1, USP22, MPC1L, BEX3, C3orf38, MEF2D, THEM4, CRYZL1, ZNF667, LRP6, ALS2, KIF23, SEMA3A, OR5AU1, CFHR3, APLN, TBC1D4, PLEKHA2, C1orf185, CCKBR, ACOT12, LCN8, ITGB8, SOCS1, DSG3, EMC6, ZFP36, KCNE5, MAP1LC3A, FRMPD1, GOLT1A, CREBZF, RPL18A, CPO, CX3CL1, DAP3, CBX1, ZSCAN4, DUSP12, TNFSF10, SLC35G5, LGALS9C, SPMIP9, CD7, MEOX2, LENG8, DDX27, CASKIN1, FOLR1, HAPSTR1, ATF6B, NDUFA7, CTCF, VARS1, HTRA4, ZNF417, NKTR, TMEM98, MT1M, UPF3B, HLA-DOB, ZNF721, PLXNB2, ATP6V0A1, COG1, ENTPD6, MCF2L, OR1L4, IGFN1, CD81, AUNIP, SAPCD1, TOP3A, ORC4, MVP, PRAC1, CEP78, DLL4, IQCC, LRTM3, USP17L2, PDE1B, ATXN3L, IDUA, CORO1A, DOK3, TIMP3, CFAP141, HOXC4, FHIT, KLF8, ZNF263, KLRC1, CAND2, HPS3, IMMT, TBCCD1, TRIM35, THAP1, STRA6, PNPLA8, MIEF2, RNASE4, JDP2, CALU, CD163, ACVR2A, PRB3, ARHGEF2, ANKRD37, PIAS3, CIC, NXT2, OR8H3, SIRT2, FBXW10, DCAF6, LRRC18, RBM28, MKNK2, COL11A1, KCNA2, CLU, PRY, SCAND1, ZFAND2B, IQGAP2, B3GAT1, SEPTIN5, LMBR1, H4C8, SLC25A27, HNF1A, BTRC, LILRB3, PCDHB10, TUBAL3, RBMS1, NEK10, VPS45, IL13, CDHR3, OR52N4, LRFN4, SGK1, CYBB, CLSTN1, ORMDL1, EXOC4, POC5, TFPT, ZNF705B, WDR48, SORCS3, KCND3, DTD1, FANCF, NUP85, UGGT1, LRRC47, PRKCZ, ZBTB37, TMEM236, TRDN, SNCAIP, HSPA12B, C4orf17, ZNF326, AFMID, FABP5, HRH3, DBNDD1, LPAR6, C16orf86, CXXC5, DNAJC16, TRNP1, AFG2B, LYPD6B, CDHR2, MTPN, ADCY1, ST18, CHMP7, JUN, ARAP1, SNAP25, CCT6B, FHDC1, SNX8, PRKACA, AKNAD1, ULBP3, SLC19A2, MYNN, MSX1, PLPP4, FGB, SPATA31A3, USP46, PRPF6, PSMD14, C1QTNF9B, FOXO3, MRTFB, PDS5B, CHD3, GATAD2B, CCL3L1, SLC50A1, YTHDF2, MTA2, CLK3, LRRC8A, MINAR1, GPRASP1, AARS1, LMO7, NXNL1, UNK, GXYLT2, AKIRIN2, TMTC4, OR4K17, SHISA5, PTAR1, ASIC3, ITGAV, ATP6V0D1, OSBPL10, DDX60, SEC61A1, SEPTIN14, PDX1, TSPAN16, OR1E1, CHRM3, PARD6B, IFFO2, TM4SF19, SPRR2F, DRC8, EPB41L5, H4C7, BLM, FANCE, KCNMB1, ASTE1, POLR1B, COLEC11, NFE2L2, GALC, IFIT1, PTGER3, ACAP2, PNLIPRP2, DSG4, FGF9, SKIC2, SMIM1, RFPL1, ATP8A2, PROKR2, CCDC90B, EIF2AK2, TOX, DEK, OCIAD2, S100A10, GNAT3, DERL1, SFR1, SLFN12, ABCG1, KIAA1755, FBRSL1, DOCK8, KRTAP9-2, FAM216A, AKIP1, LLPH, PLSCR3, CGA, RNF13, MADCAM1, SPATS2, TOR3A, B9D2, RNF10, TBC1D20, LIN7C, CST7, TRIP11, KPTN, FYN, CD19, MED23, HSPA12A, OR51B6, PRY2, CCDC137, SNX13, NACC1, LMNTD1, IQCF5, RAMAC, SLC25A41, PRDM13, VMP1, MTDH, ANKS4B, PTPRR, ZFYVE27, RNF183, UTF1, GPR179, JAG1, FLRT2, FKBP4, WBP1L, C6orf15, TMPRSS11F, GSC, PTMS, SH3BGRL, RABL2A, THYN1, B4GALNT4, CRAMP1, SMAD2, IP6K2, PRDM6, OTC, HARS1, GRHPR, EPHA2, TCF7, HEXD, CCDC51, C2CD4C, CUL7, DHDH, FAM170B, LEMD2, CPLANE1, SLC9B2, RASGEF1B, CMC4, SLC12A4, C3orf22, PMS1, LRIT1, NFAT5, HP1BP3, ZNF526, TCF12, C8orf82, ATP6V1G1, RAD51C, GNE, GGPS1, LCE3A, SLC22A11, HYAL2, BTBD8, BRIX1, SPPL2C, ANKRD62, CLDN25, TNFRSF17, TSFM, GPRASP2, TMED9, ATF1, AKAP11, TMBIM4, ARL4C, HRAS, TRPT1, HERC6, OR10S1, PUSL1, B3GNT3, UTP14C, OSR1, RECQL4, ANKLE2, PIGC, SLC25A14, VMA22, REXO2, TSPAN15, GABBR1, CETP, CNPY2, TBC1D28, DCUN1D4, INSIG1, MAGEA1, EDEM3, NUDT16, HOXC5, TECRL, CGB5, FAM3B, FFAR3, NTNG1, PAGE1, POU4F3, IKBIP, LOX, UBXN4, KLC4, IGSF21, KRAS, DCDC2B, ALG3, MAPKAPK5, ATP6AP2, TLL2, SLC30A2, ZNF552, SLC2A8, IRGQ, G3BP2, DPEP2, SPTY2D1, ENOPH1, DROSHA, MSH5, SLX1A, OR10V1, NPR1, ELOA, TLCD2, OR4Q3, PKD1L3, CLIP4, HRH2, TK2, OR4P4, KISS1, ASPHD1, AHSA1, H1-5, DUT, ZG16B, RNF152, KCNA1, ZIC2, MICU3, PNO1, FMNL3, CYP17A1, DRC9, CDKL1, ATL3, E2F3, NLRP6, CASP8, BICD2, SPRN, RNH1, AEBP2, IFNL4, PRAM1, ENAM, PCSK2, STIMATE, ARHGAP12, AR, EPYC, SPTB, SLFNL1, IL17B, LYPD6, C1orf94, DNASE1L3, ZNF625, POU2AF1, MAPK1, PTTG2, LEMD3, ITIH2, APPL1, ZNF14, MED12, SERPINE2, CEP20, MPV17L, HSD11B1L, AP3D1, CHSY1, RPUSD3, BRINP3, IGF2BP1, CCN2, TTC39B, ZNF99, AK1, NHERF4, TNFSF13, PMCH, TONSL, ANK1, PLEKHM1, CSTF1, PSG11, NOP58, MANF, PRR7, PRX, AGFG2, TLCD3B, RCCD1, MRPL38, CCL3L3, CA11, CALHM1, SSTR1, COG2, EEIG1, CYSTM1, KRT24, OTUD1, IFT80, CPAP, KLHL11, FAM135B, CDK20, PZP, KRTAP6-3, MBL2, DHX34, S100B, S100A2, CGB2, PSKH2, ACTL7A, MYMK, RIPPLY3, IGFL2, JTB, CNBD2, MCRIP1, RNASET2, GPR143, S100Z, PHC2, GDF11, BOD1, C1orf141, FOLR2, TMEM71, APOBR, MMP24, SLC39A7, EEF1AKMT1, NEUROD2, UBE2J2, LHFPL1, TMF1, FAM131B, NPDC1, PSPC1, PPP1R14B, PLEKHA8, GRAMD2A, XKR8, RABGEF1, NR4A1, HILPDA, DNAJC18, SFRP1, LY86, PLEKHB1, PPARGC1B, PRG3, PPP1R12B, CAPSL, TRPV3, SEMA6D, RPL9, TSPAN6, TBCA, SPATA6, FCN3, SYT3, FAM228B, PIGN, CLEC14A, SH2D3A, MDN1, CHEK2, FAM217A, GRID2IP, TMX3, ZNF445, POM121C, ZNF320, BTG1, TTC9C, MTMR4, FST, HAPLN1, SCML1, SUGP1, NSMCE4A, PCLAF, SI, ZNF8, HPS4, TSPAN7, RNASE1, NOD2, IQCF6, IL16, VMA12, OR6M1, TLCD3A, KCNN1, CPA1, PBXIP1, ASPHD2, SERTAD1, UBXN7, GTPBP3, CYB5R3, OTULIN, ZNG1B, CCL11, TLN1, MYOF, ACKR3, IQUB, SMIM29, PROKR1, NOMO2, L1TD1, PSMD11, CLK4, RPS18, EMP2, NIPAL2, VPS26C, TFF3, RFPL3, GTF2IRD1, TNNI3, PLAC8L1, GPR101, MED22, NAGPA, KPNA7, ADSL, VCAM1, BMX, CCDC85B, CYP26B1, MIS18BP1, MMGT1, TRIM77, NDUFAB1, TTBK2, TMEM53, LIG3
Column: NIHMS961948-supplement-2.xlsx-Rd5_by_sgRNA-Gene
Caption: gene (sialic acid transporter) ranked highest and demonstrating representation by all 3 independent sgRNAs (**Table S1**)

Genes (205): PPP1R14B, IER2, PRR7, POLM, TMEM18, RPUSD1, OR2T2, CEP350, PLPPR2, SDR39U1, VMA12, KLHDC7B, POC1A, MMGT1, PLBD2, TNRC6B, OTUD1, HACD4, HTR2C, NKAIN1, RBM47, PTPRR, ATP6V1H, MT1M, MBD3L1, FHIT, KCNH7, CCDC92, CCDC51, FBXO31, GRM8, MCRIP1, MIEF2, RAB26, POLDIP2, GNE, COMMD6, ZFAND2B, CCN2, ATP6V0B, EMC6, LCE4A, ATP6V1B2, IFIT1, CD8B, STXBP4, C6orf15, TM2D3, SAA2-SAA4, MIPEP, TBC1D28, FURIN, NKAPL, KIAA1328, PCP4, FAM216A, EZH1, DCAF8, CD81, GTF2A1L, UBXN7, DPM2, IL3, REXO2, COX5A, TRIM35, ORMDL2, S100Z, NPDC1, NCBP3, EMP2, SPATA31A3, VMA21, CCT6B, ESRP1, APOB, IFNL4, RGS13, WDR7, PLAC8L1, HSD11B1L, KRTAP1-4, BICC1, ATP6AP1, PCLAF, TMEM235, LYPLA2, CCL3L3, LRIT1, GP1BB, SOCS3, JDP2, TSPAN16, PRAC1, SLC15A4, TRIM77, LEMD1, DUSP10, YTHDF2, LOX, ALG3, CCL3L1, TMED9, OR2T8, PAK1, USH1G, STAT3, LRRC8A, CXCL5, COMMD7, B3GAT1, NUDT16, ATP6V0C, SLC25A27, FLRT2, ATP6AP2, CBX6, PRDM11, NFE2L3, CYB561A3, HADH, HS3ST6, TPCN1, PSMB9, JAG1, MRPL16, ZNF510, CSGALNACT2, ADGRD1, KCNK5, MSL2, GRID2IP, DNAJC16, PTAR1, ZNF23, KPNA7, PRKG1, DIS3L, RPL41, UBE2J2, ACTL7A, ERP29, ATP6V0A1, OR2J3, CS, AHSA1, IL13, ATF1, ZNF287, PARP10, OR9K2, AACS, SLFNL1, ZKSCAN3, XKR8, S100A2, PACSIN1, CPA6, SLC9B2, DTD1, MCF2L, KLHDC7A, CXCL2, PRKN, FOXK1, SLC35A2, TBCA, DUSP12, EMX1, CD226, LAIR2, LEPROTL1, RAMAC, CRYZL1, PCDHB3, C4orf17, FOLR1, ALG5, DHX38, RNF10, ZNF705B, APOBR, TMEM71, CLEC14A, PRR9, ZNF875, AJAP1, PNPLA8, UNC50, FAM167A, MAGEF1, PAK6, PRR5L, BCL2A1, KANK1, VPS8, TSPAN7, C8orf33, CMAS, ARAP1, ROGDI, CASQ2, PRICKLE3, A4GALT, CARF
Column: NIHMS961948-supplement-5.xlsx-Venn_Diagram_Gene_List_txt-Table_S4_Comparison_of_Hits_Identified_in_Various_Rounds_of_H5N1_Selection
Caption: the common genes in the sequential (Rd5) versus consecutive (Prelim Rd5) screens (Figure 2A; **Table S4**)

Genes (28): VAV3, RBMS1, CGA, CIC, KLHL10, DEFB127, DNASE1L3, ADAMTS2, CRHR1, DCUN1D4, JAK2, EXOC4, PDE1B, TSSK1B, RASGEF1B, BNIP3L, LCE3A, PIAS3, ZNF616, OR51B6, MMP24, FAM185A, PROKR2, CPS1, IQCF5, OR9I1, PZP, FAM217A
Column: NIHMS961948-supplement-5.xlsx-Venn_Diagram_Gene_List_txt-Unnamed_2
Caption: the common genes in the sequential (Rd5) versus consecutive (Prelim Rd5) screens (Figure 2A; **Table S4**)

Genes (31): EDF1, TMTC4, TMF1, MINK1, KRTAP6-3, DIP2C, FOXI2, TRIM23, ACADSB, HARS2, CHSY1, GRAMD2A, S1PR5, C2CD4C, OR2T1, H4C7, PLEK, BCL6, NXT2, PIGN, SHC3, FAM170B, YPEL2, RIT2, SLC35A1, FAM131B, ATF3, GABBR1, IRX3, PPP1R12C, GDF11
Column: NIHMS961948-supplement-5.xlsx-Venn_Diagram_Gene_List_txt-Unnamed_3
Caption: the common genes in the sequential (Rd5) versus consecutive (Prelim Rd5) screens (Figure 2A; **Table S4**)

Paper: PMC5939577 (part 2 of 3)
